Paper: PMC8321731
Source: Rummagene, which extracts columns of genes from supplementary tables. Genes are given as human symbols even where the study used another organism, and not in the table's order.

Column: ECAM2021-5547976.nxml--Gene_name
Caption: the antioxidant compounds acted were related to antioxidant activity; these targets are listed in **Table 3**  Targets of potential antioxidant active compoundsCTSDHIF1AINSRMAPK8NTRK1ICAM1HMGCRPRKCBMAP2K1PTGS1SLC6A3ALOX5NQO2DRD2ADARPS6KB1MMP7ALPLCCND1PSEN2
Genes (20): ADA ALOX5 ALPL CCND1 CTSD DRD2 HIF1A HMGCR ICAM1 INSR MAP2K1 MAPK8 MMP7 NQO2 NTRK1 PRKCB PSEN2 PTGS1 RPS6KB1 SLC6A3
